Source: Rummagene, which extracts columns of genes from supplementary tables. Genes are given as human symbols even where the study used another organism, and not in the table's order.

Genes (2046): FERMT2 KCNB2 ZNF155 REV1 IBSP UTP14C HDIP1 COX6C MTERF1 KHDRBS2 MECOM SPDYE8 LOC102725191 OMA1 ZBTB7A GOLGA1 PAPOLA AXL CDC14C MLLT3 BCLAF1 CDC42SE2 TGFBRAP1 HSBP1L1 ALG10B MPG HECW1 KCNK9 SPEN BBOX1 ANO10 RHBDD1 MMD ZNF354A GDA CDYL TP53BP1 CDKN3 SRSF6 CHRNB1 NRTN SMYD2 DBNDD2 ZNHIT6 LRRN1 SCMH1 RBBP8 EPHB1 ELAVL1 TMEM108 SLC25A28 DUSP9 AAMDC PXN TIGD2 CARD18 CSN1S1 GAS2L3 MTHFSD CDX4 CELSR2 LRRC17 FGF11 RGL4 ACSM1 LDLRAD3 TRIM31 GOLGA5 CCDC171 PPM1K ST3GAL1 SLC25A42 FYRD1 HACD4 DTNBP1 WDFY2 TBX15 REXO5 BIRC3 DSE MEI4 AGT ATRNL1 REM2 TRIM9 GAREM2 KCTD16 AP4E1 EDA2R PTGER3 HAAO MED15 MYLK ZNF133 CCDC14 BET1 ZPLD1 NIPBL NKX3-2 CHERP WDSUB1 DUSP26 STK17A GABRQ PLGLB2 RAD54L PALM2AKAP2 ZNF610 ZNF664 ZDHHC11 SPZ1 C6orf132 CCDC102B KCNMA1 USP25 MGST1 B3GAT2 SLC71A1 SERPINB2 TRAPPC9 TYRP1 ESPNL ACAT1 CTAGE6 KIAA0040 TPPP LINGO2 DYNC1I1 UBR3 CSMD1 FGFR1OP2 SLITRK6 UTS2R STARD3NL MTHFS LCORL FBXW2 PARL ROCK1 ZNF761 GPR34 USP46 FOXA1 AK5 NHEJ1 ACTL7A SPATA31F1 SPG21 ANK2 CCDC198 CEP55 CFAP161 MRFAP1 ASB12 FAM187B ROGDI DCTD GPR119 LAMTOR3 BAAT KLC2 PCCB UCN RP9 KCTD8 THOC2 WDR73 ALCAM ACOT1 TSPYL5 SNCAIP PIAS2 ANK3 ZNF496 PPIH ENPP2 PHLPP1 CCDC179 CDK5R1 ZNF708 ASAH2B CEP68 CATSPERE GRIA1 CYP2J2 TBCA GPRC6A SEC61G PCNT ADRA2C TPP1 FGF7 DYNLRB2 TRAF3 HMGN5 TRIM15 XKR4 UBE2J2 ETV5 PKHD1 UPF2 TNXB LOXL4 FSTL1 ATG10 TSHZ2 SERPINA10 BRINP1 TPGS1 PAGE5 SLC35D4 DCAF8L1 C1QL3 MLH3 BBX CCDC191 GPC5 TMED3 U2AF2 BPGM INSL4 NPSR1 KCTD17 PIK3C2G GREB1 FKBP10 NDUFB4 ARHGAP39 NDST2 SIX2 TSPAN5 GOSR2 MINAR1 ZNF780B ZBTB16 AP2A2 ADAMTS20 EIF2AK4 MOCS2 TNFRSF10A KRTAP20-3 OR8A1 KYNU PGM1 ABHD12 SDF2 ACVR2A CFAP54 MYRIP SOCS5 MORC3 STXBP6 COX7A2L IQCK NR2F2 PPIAL4E FNIP2 FDFT1 TNKS TUT7 POMZP3 LMBRD1 ZNF700 NFATC1 CXXC4 GRID2 TRIB1 VSTM5 PRR5 SAT1 PRB4 KMT2D CTAGE1 PRELID2 COMTD1 PHF6 ANXA8L1 PMP2 CNP MED17 DDX52 CELA1 OR2G6 KCTD12 SENP7 RRAGB TAGLN3 TMEM260 CDY1B DNAJB7 TOMM5 MGAT4C IDI1 SLITRK2 ACYP2 PNPLA8 USP38 SLC22A9 MAGI3 LRRC66 GLDN PLS1 FGF10 HS3ST3A1 RASGRF2 RBPMS LDB3 ANXA8 MMP24 TMEM131L PLCG1 UTP20 SYN3 NBPF1 OR8G5 POFUT2 MAP1B C8orf34 PSPN LUZP2 PLCD1 SSBP2 RSL24D1 PPP6R2 OR4A47 TF LGR5 SMIM43 CTNNAL1 KCNU1 TBC1D5 SLCO2B1 CAPN13 RNF149 PCDHB15 FHIP1A FZD1 GLYATL1 MAFA ANXA10 SMYD3 CASP6 FOXP2 BCL6 ARFGEF1 KLHL1 MID1 SPATS1 AP3B1 FGF20 PHPT1 GTF2A1 NRCAM VCX3A CHRNA1 ARL5A ACADM ARHGAP35 TMEM178A LEAP2 NEDD4 CYP3A5 HEXB ZNF789 CHD9 C5orf58 TTR ZKSCAN5 HK3 SIMC1 CCSER1 ITGBL1 SBF2 ZNF695 SLC29A3 RSRP1 MGMT ONECUT2 SNX3 PLK2 TCEANC SOX6 CHST12 CDC25C SEC61A2 TBX3 ZNF365 CEP97 ACBD5 USB1 STX17 KIF27 TMEM191B ZMIZ2 KCNQ5 FGFR3 GNA12 PGRMC2 ZXDB AGR3 TENT5D NRSN2 SLC19A1 KRABD4 FLVCR1 TIGD4 CCT8L2 OTUD1 SHISA6 C4BPB SHTN1 POLR3B HLF CACNG1 CWH43 MANEA UGGT2 RRAS2 ARHGAP24 POLR1E ZMAT3 INPP5A PWWP3B GFI1 RASSF9 HES6 FOXG1 EZHIP WAC ENOX2 CA5A FGF1 PARD3B JAK2 GPR149 CBARP LNX2 CAMKMT RAB33B SLC22A10 ACSL3 ZC3H11A RNASE4 TRABD2B PSMG1 YLPM1 CUL4B GATB SIVA1 MLYCD UGT2B17 DEPDC7 PYDC2 FAM168B EPHA6 CDCP2 ARL4C KHDRBS3 RASA2 WDR41 ARRDC3 ATG2B CDK7 EGFR KEAP1 DLAT ZDHHC23 GOLT1A RASEF RAB35 CTSZ ZNG1E C12orf43 TMEM114 ASIP PRDM13 ARL9 VGLL2 SULT1B1 SH2B2 EPHA3 GOLM1 CAMK4 MALL ZNF229 ORM1 NKX6-1 AGPAT2 KTI12 ZBTB47 TOMM22 CBR4 H1-6 FBXL7 NTM CPNE4 ZRANB3 IL15RA L1CAM SHANK2 CHRAC1 HEBP2 SCRN2 RASGEF1B PTPRD INSM1 HMX3 NUDT12 LIN52 ZNF696 CIBAR2 CCDC18 KIN TSPAN8 C10orf88 SLC17A6 ACO1 UTP25 COL22A1 RELT SYT15 TFDP1 DUSP1 USP40 WASHC2A PPP1R2C HEG1 ANKS1B FAF1 TCFL5 PPP4R3A ACTRT1 JDP2 ASPNAT NAA30 CHSY3 NALF2 PTK2 CYP2C9 ARHGEF7 RXYLT1 PLK4 SLC20A1 POU6F1 MLLT10 ANO8 PTX3 EXT1 MRPS33 HMGN3 TNFRSF11B SREK1 KCNC4 LTBP1 FRMD7 OLFM3 SAMD9 ZBTB18 HDAC9 NRN1 ST6GALNAC5 NYAP2 TRAPPC2L CNBD1 ZDHHC20 GABRG2 SKAP2 NRSN1 GLE1 ATIC WWOX NUFIP2 PTCD1 RFX7 KLHL34 PTCHD4 MTMR8 PTP4A1 OXER1 ZSWIM7 PTPN14 SGMS2 ZNF624 DLG2 BICDL1 CDK13 GPRIN3 ROBO1 LRMDA HCN4 PDE4D CAPN12 JMY DMXL2 ALDH5A1 USP32 ZBTB20 SASH1 TRIM71 RRM1 HS6ST1 CLEC3B OR13H1 KIAA1217 MAP3K13 SOX14 PARVA PLAAT4 AKAP19 ANO6 YARS2 DKK2 OR52E5 ATE1 SMUG1 ALG10 CD38 INO80C DRC1 DMRTA1 NR3C2 RNF133 OXCT2 MAP3K7 RBM41 CWC27 MARVELD3 NEUROD6 ULK4 NEMP2 FARP2 RHOG KCNJ3 VN1R5 INPP4B PRR12 KCNH8 TARS3 PIGN MTO1 CYTH1 GJA10 UBE2E3 OR10J4 ZNF594 GSTM3 MS4A13 TRMT5 GLRA3 CD1B FMO3 ANKDD1B LTN1 RFX4 FICD RAB17 CENPW GALNT4 USP13 TMEM215 DNAJC10 RNF146 PLA2R1 HORMAD1 CHLSN C6orf120 CSNK1A1 ARMC7 SPRED2 ATP6V1E2 PRLH PDE11A PDCD6IP IL15 EP300 ATRX UBN1 NRIP1 TPM1 SLC45A3 VPS50 SUV39H2 SDR42E1 MRPS17 NQO1 TEX9 RRP1B SUN1 PPP1R3D IRF7 PFKFB1 PLEKHG3 PRODH COL6A6 CBLN4 TOM1L1 SPRED3 LBR RAB28 NUDCD3 LGR6 FAM162B MAPRE2 ASXL3 PDE4B BMP3 LRFN2 HNRNPA1L2 APEX2 GDNF MRPS10 EIPR1 NRP2 UBQLN2 TEX22 NEK11 GNPDA2 FIGNL2 RADX NIT1 SSPN ID2 MDGA2 ICAM2 BICD1 ARMCX5-GPRASP2 SUGT1 TMSB10 ANGPT2 SEMA4G CTSO DDX3Y IZUMO1R KLF6 KITLG APOL5 RRAGC MALSU1 THBS1 CCDC141 ZFTA BCL2L2 PAM FRMPD3 SSU72 NEXMIF GNB1L SLC36A4 GSPT1 CDK5RAP2 SAP30L RPAIN ZNF706 HSPA12A OR6C75 KIAA0753 QSOX2 FASTKD4 ASNSD1 RNF19A TTLL7 ARL4A DDX10 TUSC1 TEX13A BEND5 SERPINA7 MACF1 GSG1L SLC45A4 ZBTB34 CACNB3 DCLK2 MDH1 SYNPR PCDH11X SH3YL1 HSPA8 RUNX2 BMPER SGCD EPC1 ZNF576 BRS3 SETBP1 ANKRD40 KCNAB1 SLC6A12 DHRS12 PDIA2 CCDC152 CGGBP1 RAD51B CT45A10 REELD1 LHFPL2 MSANTD2 CNR1 KCNG3 CCNI CABCOCO1 SIPA1L2 IL23R FRS3 CSNK1G1 NTRK2 LRRTM3 ERFE PRR15 GLCE VLDLR MMP17 CTNND2 SLIT2 MUC15 ADAM23 THTPA XKR9 TTC3 CSMD2 PCBP1 NPC1L1 FAM133A SELENOO TAF1B MANBA OR11H12 SNRNP35 DNAH7 RAB30 NIPA1 CDK12 NAP1L3 USF3 FEZ2 RPH3AL ESRP2 CAVIN4 NEGR1 RTRAF EME1 POP1 ANO5 DBF4 SPINK6 CNTN5 FYN IPPK PON1 XIRP2 UGT2A2 C8orf82 HNF4G POU1F1 LMNTD1 ZSCAN31 NAA50 ACSM6 SV2B SP140L IFI27 METTL6 REDIC1 CHD1L PRR32 DRD4 LAMTOR2 ASB1 TST ENPP7 XPNPEP1 MTMR2 NMBR SUFU GRIN1 PTPRF PCDH15 ALPP RGPD4 ZNF467 DECR2 SEC16A PRKCZ ZNF300 PANK3 VTI1B UBTD2 CCDC80 TTC29 KIAA1549 ASMT SLC2A13 POLR1A CYP4B1 BHLHA15 GSDME SUSD4 BANK1 RPS6KC1 SNX11 GALNT3 PPP4R3C ADGRL4 CALM2 CLCC1 ZC3H12C NELL2 BCLAF3 THEM5 CSRP1 COPG2 KLHL9 LARP4B CEACAM1 NAV2 PLAC8L1 ANKAR ANAPC10 FOXC1 BICC1 TYW2 POU3F2 PLPBP CHMP6 INO80D ANKRD60 RGS20 THSD7A FCRL5 CASP8 ARSJ SHISA5 EYA4 NTAN1 HTR1A GALNT13 NEB SNRNP25 TMEM74 STAT4 SLC15A2 CHPF MCHR2 MMP16 SMARCA2 TMEM161B OPHN1 RHNO1 ARL6IP1 IMMP2L USP21 ZEB1 PROKR2 OTOP3 EGR3 CHRM5 STK25 ZNF66 OR52D1 CSRNP3 RPS29 TMEM186 NTS DISP1 AXIN1 EDEM3 KANSL1 CAAP1 PERP GGTLC2 PRPH NBPF20 PRICKLE1 PLPPR1 PRPS2 IGSF11 REG1A PRRG1 ALDH8A1 FSCN1 NPEPL1 UNC5C GSTZ1 SMO ABTB1 FOXQ1 PPIC INTS12 KLF7 ARID5B FBXO31 FJX1 SEM1 STAG3 NUAK1 PPP1R3A CTNNB1 BMP2 TMEFF2 SPC24 SRBD1 NCBP1 VCX ADGRB3 BCAP29 NEK10 EPHX2 SHB RBCK1 CDH9 ATP10B TMEM177 RGS3 MEP1A FUT5 HSF4 GCC2 ZNF248 TRIM77 PPP4R1 FBXO33 GNRHR NPAT JAKMIP2 SHOX2 LRFN4 METTL13 TXNDC12 LDLRAP1 PGM3 AEBP2 PPP1R15B PROKR1 PCDH7 CCZ1B EPN1 VOPP1 MAN1A2 AMZ1 PDXDC1 LYRM2 HIGD1C MRPS30 EGLN3 ERRFI1 KLHL5 AKAP9 RANBP3L PRR22 TRIL FGF13 GRIK2 SAMD4A TNFSF15 RAB11FIP3 MUC20 ANKRA2 ADAMTS6 FERRY3 MIS18A TWSG1 FHDC1 ANAPC1 ZNF805 CDRT4 POMK PNPT1 LRATD1 PIGBOS1 CCDC32 IFNA16 PCDHA3 ZNF586 BCAN RTL4 MBNL3 SLC61A1 SLC7A5 TUBA8 LCE5A ANTXR2 ZKSCAN2 OR4F21 PMFBP1 PCDHB14 SMIM19 CYP4F8 MUSK ARMC5 BTBD10 ZNF322 GALNT1 NKPD1 DDX18 HOXA2 DHODH LRRC3B NECTIN3 NLN RASA1 SLC5A4 PDPK1 FAM107B COBL YY2 GGTA1 SP100 C12orf42 POC5 SNRPE UBL3 HIF1AN EMB TLCD2 OR2A14 CYP7A1 SESN3 RAB32 C8orf33 XRRA1 AASDH ANGPTL1 SNORC NSUN6 MCCC2 POU3F4 ALG12 PYROXD2 HRAS RBM24 GRM5 NANOGP8 ZNF532 TMEM243 C11orf58 PCDHGC5 KBTBD2 EMX1 NUDT16 IL18BP RNF185 GCC1 NBDY PEX5L RBBP7 SOX4 STMN4 ARSB RESF1 IFNAR1 PCDH17 ENOPH1 PCDHB13 PPP2R3A HNRNPA3 GRIP1 TOP2B ZBTB24 NALF1 ASPRV1 CPN1 ULBP1 GRM3 CYP26C1 TPD52L2 BCCIP CST9 CLDN22 ZNF678 SKOR1 ZBTB10 TSLIG3B AIG1 DGCR8 SMAD2 POMGNT2 PRSS22 ATPSCKMT ZNF24 PCDHGA2 NKX1-2 CD7 CREBBP FBXO30 CHST7 DONSON MSL2 SLC39A10 IGFL4 VPREB1 USP35 ACACA TMEM38B CLCN4 QTRT1 NECTIN2 SPTBN1 PLEKHG5 MGST2 KCNAB2 CSTF2T MIB1 RIT2 ACTR2 GATD3 HINT1 TMX3 TEAD1 SLC5A8 SENP8 TMEM229A LRRC40 RFC1 CDH18 PPP2CB ALAS2 TFRC SH3GL2 RAB40AL AP3M2 ZSWIM1 CDK11B PLAAT5 NOD1 NCALD CCDC28B AMBRA1 RABGAP1L TRIB2 TMEM126A GRB10 FAM50B KIAA2013 MET MKNK1 GABRA2 HDAC8 PAPPA2 ADAMTS3 SCAF11 PXDNL CTAGE4 RIF1 SCOC TMEM240 NUTM2G FOXD4L3 PARD6B GPR135 ERCC4 ZNF716 BTBD19 ARHGAP21 UNC13C SMARCA1 SLC30A6 CRIPTO3 CLDN11 SYCP3 E2F7 NXF1 CAV1 PWWP2A DIS3 ACAD8 CFAP44 TXNL4B SPINK5 METTL4 PCMTD1 SNIP1 TIMP3 TENT5C COMMD8 TRIP11 PCDH19 ABCC6 FAM174A SH3BP4 KCNB1 AMER1 HAUS6 GANC PTPN23 PLSCR4 PGBD5 CRP CYP2F1 NDUFA12 TMEM202 ZMAT4 TBX1 SVIP MAB21L3 RARA ANKRD55 NDUFV3 ZCCHC7 FGA ZNF337 MAGEC2 GOLIM4 NT5C2 ZSCAN21 HS6ST2 PLET1 ELAPOR2 COA5 MAP3K8 PRKG2 ZNF428 SH2D4A CCDC86 LAMP3 CCZ1 GNPTG NOL3 PRB2 TEX30 DNLZ SPRY3 ZNF8 SERBP1 B4GALNT1 OTOGL ADAM22 CYP2C8 ZSWIM2 TECRL TCF24 CYLC1 FGGY SPATA33 NBPF6 BTD SH3TC2 DNAH11 ASB7 CYP19A1 FIBIN ERMP1 DRC9 DEUP1 PTAFR ALX1 GPR151 TDRD5 DRICH1 KRT10 COG7 MOK GOSR1 TMEM140 CALCR ARL17B MARCKS MBL2 BMP2K HPS1 JKAMP SGIP1 ERMN PLAG1 NT5DC3 ARMCX1 MPP4 ZNF710 TCIM FGFBP2 EYA1 TBC1D3G PAX6 RNF217 WDR19 TBC1D16 OR5AK2 TRIM49 EFHB TPBG PMM1 SHD RALYL ZNF224 CYP26B1 CRYBG3 ZNF429 TRIM5 C17orf58 CCDC97 TMEM117 MYO1D MRPS14 DIS3L2 STK3 ZNF181 TYSND1 H1-7 POLR2M RBM44 CDH8 BATF3 SPDYE5 ARMC3 TP53BP2 LRP1B LTK DCT KATNB1 CC2D1B FEZF1 ZNF577 ADRB2 GID8 SPMIP7 TBC1D32 SPANXN4 ORC5 METTL8 LTBP2 G2E3 ANO3 CDCA5 ZNF654 HSF5 PTEN OR5A2 SCML4 VEGFA HCN1 GRB14 ZNF462 HADH CARD8 NAF1 GPR160 FERD3L SLC41A1 PDE1A DCAF12L2 ADGRG2 LPIN2 TXNDC8 TUBE1 RPA4 SKP1 TIMELESS INF2 GORASP2 SLC26A7 BCKDHB RFPL4B TOMM6 TEX264 SKI PSME3IP1 EPGN VPS13C C1orf198 PSMD3 CPQ WNT9B DMAC2L ZNF461 EOLA1 KIFBP RALGPS1 TM4SF19 KCNMB2 TNFRSF19 ZNF184 NME8 GBX2 JAML DIP2C SLFN5 RD3 CCDC148 RNH1 UFSP1 MAP3K15 TRMT44 RPS9 SPHK2 ATAD2B VRK2 SLC25A1 CHD7 PRKAG1 PI15 EXOC8 PLXNC1 RHO LRRD1 EML6 KRTAP19-5 GHSR PTPRM GPER1 SLFN11 RNF213 NR2E3 RNF223 ADAP1 AASS CHRDL1 DPF2 ITFG1 ARHGAP5 MIOS SQLE DAB1 KLHL13 ERV3-1-ZNF117 ARL14EP ZNF37A ANKRD7 PRR7 RGS1 DECR1 ZC3H13 FAHD2B SLC13A5 DLG5 KCNS2 RAB40C DTNA SEMA3A HACE1 GAP43 NEBL SLCO4C1 ZNF660-ZNF197 PHTF1 ATM TFG PARP14 COL28A1 ZNF735 MIOX MTRFR NAGLU LEPROT LGSN C20orf144 RAB18 ZNF280D TXNL4A MGAT1 CYLC2 ZNF445 SMDT1 PIK3R3 ACP6 SMARCE1 PLCB4 SLC8A1 BDKRB1 NRF1 KLC3 APH1B PKIA ARHGAP36 BEND7 GNG10 DDT OCA2 CTTN FSD1L PMCH NBEAL1 CAND1 CCL3L3 ZNF235 CENPE CDV3 MCTP1 SOWAHB SNX19 CLASP2 SYT4 POLR3D FSCN2 CPA1 CLGN GALR1 MLANA PCTP HPGDS SMIM18 MBP ABCG8 CLIP2 UGT1A9 MEP1B CAMK2D TTC1 SLC40A1 FER1L6 MX1 SULF1 OSGIN2 USP43 FAT3 FAM20B EHF NICOL1 PTHLH SLK PLPP2 ITGB1BP1 RAP1GDS1 TAS2R38 RAP2B H3Y1 GPAM DNASE1 MYO19 MIA2 CDC42EP2 EFCAB13 SLC35E2B TCEAL2 SPMIP2 GID4 COL26A1 ASH2L SLCO6A1 USP33 ROBO2 CNTNAP2 CCK CYP2C18 COL2A1 ZFAND4 REL CDRT15 CPA6 LHX3 EHD2 GRIN2C TRPS1 PRR20E TRIM73 MSANTD4 CCDC142 DACT2 TLE1 EHBP1L1 CCNL2 CHRNA7 CNTLN GABRG1 ITGA6 ZBTB8A AVL9 FAM151B SLC75A1 IQSEC1 HSD17B2 PDCD2 CDKAL1 C9orf72 TARS1 ATP6V1D CD80 LRRFIP1 AGBL3 SGO1 NMUR2 VGLL4 IREB2 ARHGEF3 CSMD3 STS DYNC2I1 ZIC4 ECHDC1 WIZ CTAGE9 PACRGL HPGD PUS10 BRWD3 ZCCHC14 CAV2 CFAP418 CEP162 ACADSB WDR27 VAC14 MYO6 CRYZ GPR146 PRB3 NRBP2 TFDP2 IDS TNPO3 NAPG AGAP6 ZNF596 GLIS3 ARID5A MAPK10 ADCY8 ANAPC4 NPIPA1 TMEM248 FAM120C RERGL PHYHD1 OPCML MYRFL LTC4S PSD3 LPAR6 SNTG1 SLC10A6 ZNF451 SNX22 WBP4 LRRC37A3 PLOD2 LOC728392 CPEB2 PEBP1 RPS4Y2 FOXP1 ATXN1 USH1C SATB1 GNA14 AMMECR1L GIN1 ITIH6 SNX8 ADGRL2 PPP1CC AFF2 FAM170A HTR1E KLF8 NES SACK1B GTF3C3 ARHGAP27 CCSER2 PROX2 ZNF606 ABHD17B ZNF674 IQANK1 INTU GHITM CCDC92 ANKRD17 OR9K2 BMF DCAF4L2 ZNF254 ARMCX5 UFM1 ARHGEF16 DACH2 DIP2A ZNF737 TFCP2L1 APBA1 TMBIM4 KLHDC7B SCX GOLPH3 KSR1 STARD8 CCDC167 WDR18 DST LRRC70 NEU4 GPRC5D GRK7 TFAP2D MARCKSL1 FASTKD1 PDE3B H2BC18 PTPN4 SLC35C1 TYW5 GLRA2 SMIM22 MFAP3L CMTM6 MXD3 TMEM267 CD79B PPP1R17 RIOX2 CSF1 PDE4DIP UNC5D ZNF614 ANKLE2 FAT4 HBS1L ATP8B1 SLC5A12 STAC ADGRF4 INCENP NR3C1 MIS18BP1 ICOSLG GKAP1 APOB SENP6 LRRC8D DENND3 BAIAP2L1 RHOBTB2 BDNF GFRAL BTNL8 NPAS2 TBC1D19 NDUFS8 SLC22A31 ACADS SFRP2 HECTD2 SLC4A4 MAP10 MTIF3 SLC35D1 ARPC5L TECTA ITGAE ZBED6 KCNH5 PLAC1 ENDOV STOM FGFR1 PSMA1 NBPF9 OR51G1 SCRN3 PEX26 PLAC9 PLXNA3 VCPKMT PCDHGA8 PCDHGA12 RNF19B FEM1B ZSCAN16 TGOLN2 MAN2B2 CEMIP2 FSCB APLF RBP1 IGFBP3 NDC80 BEND3 VMP1 MPHOSPH9 THAP3 C11orf98 COPS7A UBOX5 TOP6BL SLC25A31 SLC25A29 IGBP1 SLC10A4 NR4A3 ARL17A KLHL30 CD58 MYL9 ACTL7B RBFOX2 EIF1B AKAP8 TPD52L3 NXPH1 CYB5R2 EFR3A LRRC4C PHF14 ATL2 TMA16 SPDYE10 AKR1C4 ACP5 UTY CYP2W1 TNFRSF25 F3 TASOR CCDC192 CDAN1 CA8 NEFH TRPC4AP BHMT SMN1 SETD5 FBXO25 CSRNP2 LRRN3 ADGRV1 CDH2 KDM4B GABRR2 C11orf65 SLC44A5 FAAP20 PPFIA2 PRPF40A TMEM151A SLC20A2 NPVF SERF1A FGD6 SETMAR KCNV1 TSHZ1 TGIF2LX SMIM29 DAXX DNM1 TACR3 EPC2 FOXD1 SPRED1 CLDN4 C1orf94 STK38L CAV3 TMTC2 TG TANK EFEMP1 CALCRL MYCL CDCA7 M6PR ELMO3 IFIT1 SMIM14 DAZ1 LOC102724594 UQCC2 HIPK2 DDX51 FAM47A GABRR1 TLX3 SEC63 PRSS55 PHF3 PRDM5 CAMK2N1 GPX2 SPRY1 SDHAF3 GNE IAH1 TMTC1 NEURL3 GINS2 FKTN NT5C1B-RDH14 GALNT11 ETV1 SRFBP1 GNPDA1 INTS10 RSPH3 EIF4EBP3 SLC25A24 DIDO1 EYS TRMU KLHL29 SLITRK1 FMR1NB HEPH PCDHGA1 UGP2 TMEM41A FAM156A ANGPT1 GLRX3 DR1 MSANTD1 B3GALT1 IPO8 POU4F2 NMD3 ZMYM5 ZC3H11B ZNF426 FRRS1L LNPK HHIPL2 SLC27A6 MLLT1 YEATS2 POM121C GPR39 SVOP GRIN3A NLRP11 CNTRL DAB2IP DUSP23 SMNDC1 SETD4 BCHE LGMN TECPR2 TRIM45 PCDH11Y CCDC73 ADAT2 TXNIP ABHD13 GK5 ZC3H15 QRFP XPR1 CSNK1A1L TMEM52 NBPF12 RAB27B MIER1 HMGCS1 FOXD4L6 LRP6 FAM25G PKM SLC24A2 IL23A
Column: 41422_2020_465_MOESM11_ESM.xlsx-lost_peaks-Unnamed_3
Caption: Supplementary Table S5

Paper: PMC8115241
